Gene lists read by software from the paper's tables and supplementary files (Rummagene). Names were converted to human gene symbols, whatever the organism studied; row order is not kept.

Genes (1994): PDIA3, MYH11, ATP2B4, COX7B, CCNL1, MLF2, TOMM7, ATP5PF, PDLIM7, MIEN1, MMP2, SLC35A1, PDE4D, NDUFB2, IGF1, ID3, SYNPO2, MGST1, STARD10, WSB1, DST, SERPING1, VOPP1, DSTN, GORASP2, KCNAB1, MAGED2, ZG16B, COTL1, CALCOCO2, PKM, RANBP2, G3BP2, CHD9, HMGCS2, CPD, ERGIC2, CD24, TNS1, ODAM, RPS13, MBNL1, TPP1, SLC17A5, ADI1, APIP, TMEM45A, PODXL2, RBM47, TCTN3, CLDN7, MYH9, ANG, MCL1, TMED10, PGM3, GOLIM4, ABLIM1, RWDD1, PLAGL1, KDELR3, COX6C, ACTG1, CRYAB, THRAP3, ITGA2, SNX9, TCEA3, A2M, B4GALT1, BSG, NFIC, DPM2, ITGA6, PSAP, CORO1B, RHOG, RHOJ, COL6A1, TXNL1, HSBP1, PRELP, GALNT3, IFI27, PEPD, RPL24, SLC39A7, EFNA1, RASEF, PDCD4, ECI1, CFL1, MNDA, CYB561, MSR1, PLEKHO1, ACKR1, LEPROT, PIGR, ARFGAP3, DUSP23, ALOX5AP, MZT2B, RPN1, MYL12A, MUC5B, TRIR, LDB2, HERPUD1, NDN, ATP6AP2, GOLGB1, LST1, MATN2, PODN, SEL1L3, MACROH2A1, RPL21, ZFHX3, GALNT12, WTIP, AHNAK, COL4A2, TCEAL2, NOTCH3, TSTD1, PLP2, GCNT3, ARCN1, CBR3, RAN, CAP1, TPST2, SLC25A4, SH3BGRL, PI16, COL3A1, UTRN, LAYN, BLOC1S1, DDX5, TGOLN2, PDGFRL, SMIM1, LY96, HIGD2A, HM13, FTL, CD59, TNFRSF13B, SRPRB, ATP5PO, LY6E, SEC63, UBE2D3, TPM2, TSPYL1, AGR2, SPINT1, GSPT1, GLG1, GNB2, PPCS, GLYATL2, TPM4, SF1, RNF130, DAAM1, SYNE1, IER2, ATP5F1A, EPB41L2, MFGE8, HSP90B1, CA2, DKK3, CTSH, WNK1, EDF1, PABPC1, SGSM3, VCL, DAP, GPT2, ZFP36L1, STAB1, FDFT1, RTF2, SLC39A8, COX5A, MLEC, NHERF1, GALNT5, SH3YL1, TMOD3, DEFB1, OSBPL1A, ITM2A, EMP1, RPL15, MLPH, PALMD, CTSZ, PRRC1, MTIF3, TLN1, RHOA, STOM, ITIH5, ERCC1, PMEPA1, RBPJ, ZFP36, MUC16, PABPC4, ABCA6, PBX1, BCAP29, CD99, GFPT1, F10, HSP90AA1, LGALS3, ISOC2, NKG7, SRGN, NKTR, COPE, YWHAQ, ARPC2, NRP1, DERL1, WWC1, RPL4, ZC3H15, PIK3R1, CCN5, BPIFB1, DDX17, RPS4Y1, MSI2, PDXDC1, RPLP2, COL18A1, PRR4, FTH1, ASCC2, SIVA1, GABARAPL2, TNS2, GUCY1A1, MYO5C, CLDN4, ELAPOR1, SCNN1A, PRRC2C, ALDH1A3, IDH1, SPARCL1, CHRM3, EIF4EBP1, ATP6V0E1, SOD1, SMIM22, USO1, ADAP2, SNX3, BLVRB, S100A11, PECAM1, RPS15A, EPHX1, ANXA1, TMEM141, NACA, NUCLEOLIN, CCDC3, GSN, PTS, HNRNPA3, DDOST, CBR1, SELENOK, TUBA1B, SELENBP1, IGFBP6, RARRES1, FGGY, ELF5, NDUFC2, C1R, EIF3E, IL33, PERP, SCN3B, TUBB6, KCNMB1, JSRP1, EZR, PRRX2, CDV3, MTUS1, C1S, UQCRH, DPM3, CANT1, CALM2, PSMC5, UFM1, PPP1R15A, RNF7, NCOA4, RPS19BP1, CAPZB, VAMP5, MT-ND3, CNN1, PLPP3, SH3BP4, APRT, SSB, RAC2, JAG1, EIF3K, AXL, DPT, S100A1, TSPAN7, DYNLRB1, FGL2, ATP5MJ, CHPF, COMMD6, IFNAR2, ATOX1, SLC6A14, CD48, ARL2, PDE8B, CPE, SLC25A6, SFPQ, HEBP2, PDIA6, THBS1, SAR1A, B3GALT5, NUDT4, THBD, MDH2, SERBP1, IRX2, CRBN, PLD3, RPL36, CLMN, NR4A1, LGMN, LIMCH1, FUT3, RPS3A, H1-10, CD27, NANS, IER3IP1, IL32, DMKN, NDUFS5, CD164, SSU72, ATP5MF, EIF4B, SYPL1, LMO4, ARL4C, TBCA, RNASET2, PPP1R12A, LHFPL6, RRAS, NTS, RPS16, ATP5F1D, RPL3, SSR2, HLA-DPA1, UBE2J1, RPL6, EMCN, RPL10, MRGPRF, SORBS1, FAM120A, PLVAP, ATP6V0B, IGFBP4, WFDC1, EPCAM, POMP, SCGB3A1, ATG101, PLCB4, PCBD1, RBP1, CAV1, VPS29, HSPE1, MGP, MT-CO3, ACAA1, DENND11, KLF5, C11orf96, CSNK1A1, RPL38, FXYD5, NRP2, IFITM3, RRBP1, PSMA7, MOB2, NUS1, PKP2, TSPAN5, MSMB, TMBIM6, SNU13, ISCU, RGS10, MRPL57, MPC2, CNBP, EIF4A2, PPP1R1B, PLPP5, GIMAP8, CRACR2B, SUB1, EIF1, SPCS1, ATP5MC3, KRT14, BTG1, BPTF, CCDC88A, DIO2, MYO1C, OCIAD2, KLK11, ARHGAP18, FGFR1, CDH1, SERP1, UBB, SLC38A2, METRNL, COXFA4L2, KANK3, EVL, EGR1, DNAJB11, HMGN2, RPL7A, ATP5PB, IER5, LAMA4, EIF3H, NET1, TNFRSF17, SPATS2, ROCK2, CHI3L2, ALDH9A1, SPCS2, CREB3L1, AAMDC, CD3E, HDLBP, GPX1, ESAM, NTAN1, TFF3, SYNGR2, FBLN2, COX7A2L, CSTB, AZGP1, ATF3, RGCC, FILIP1, EPAS1, ARL6IP5, ANXA4, TSPAN3, MZB1, IQGAP1, RPL22, COPZ1, RCN1, SYNGR1, FRMD4B, ADGRL4, EIF4A1, KRT18, COL14A1, C1orf122, MRC1, ZNF704, SND1, SELENOP, FIS1, HINT1, BEX4, DYNLT1, CTNND1, RRAD, MARCKS, ANAPC11, CEP41, C1GALT1, PDCD5, SKIC3, HLA-DMA, SLC2A10, P4HB, FCGR2A, RNF187, GSTP1, ST6GALNAC1, VPS13C, COPS9, TMF1, FAU, MXRA7, TMEM176A, GIMAP1, F3, TUBB, FYB1, TCF25, ATP5PD, ITGBL1, FMOD, YWHAB, GAS1, NDUFB1, RPS14, SOX18, CST3, NUCB2, FUCA1, MSX1, CFH, PLA2G2A, ENAH, PPP3CA, SPTBN1, RPS5, TYMP, RDH11, HPSE, PKN1, MUC1, FBXO32, FDPS, RAB25, CORO1A, CYC1, EIF1AX, TMC5, MESP1, RBPMS, SLITRK6, DOK2, CLTC, EIF5, TMEM63A, EPS8, IFI16, ANAPC16, SSR4, CHCHD2, FBN1, TSPAN4, PHB1, LUC7L3, CD44, MRPL55, FBLN1, RNASE1, RPS12, ATP1A1, PLPP2, UQCC3, SERF2, LSM3, MT-ND4L, CD47, TRMT112, EIF1B, ENY2, RPS27A, C11orf58, KMT2E, ACTG2, ARPC1A, RPS17, MXD4, STEAP4, EEF1D, GNG7, GALE, PRMT1, CDK2AP2, SRPRA, NDRG1, EMC10, LAMTOR5, KCNK1, SRI, TMEM14B, EGFR, UFC1, S100B, MT-ND4, HLA-DQB1, YIPF3, LBH, MPEG1, MZT2A, CGREF1, COPB2, CCN2, ALDH3A2, SNRPE, VWA1, ETV6, SEMA6A, MRPL51, ZFYVE21, PTK2, CSF1R, CPQ, GMFG, EHF, BZW1, EFNB2, KIAA0319L, TGFBR2, MKKS, EBF1, TPD52, CRIP2, ISG20, RGS5, AKR1A1, RPL12, KCTD12, HLA-DRB1, NFKBIZ, DMD, PCSK1N, CRACR2A, ATP5MC2, B2M, RPS7, PNN, RPS24, ATP5MG, TMEM50A, PHLDA1, TAGLN2, CD81, TRPM4, MFAP4, KCNK6, BCAP31, MICOS13, NOP10, NFIA, CAMTA1, GJA4, DUSP1, IFI6, UQCRFS1, FCGBP, TMX4, TMEM248, BTG2, SAA2, SEC31A, DDR2, CD34, SON, RPL14, PNISR, PDLIM4, TUBA1A, SELENOH, TSPAN8, YBX1, AKAP1, LMNA, GMDS, SLC35A3, FBLN5, NUDC, UQCR11, RPL35, RPS27, KCNN4, MRPL52, NR2F6, BCAM, INSR, LPAR6, TIMP1, PRRX1, MT-ND2, MAF, FERMT2, AEBP1, SPI1, SH3BP5, TWIST1, GYPC, ANXA5, PPA1, DEK, SRRM2, SCAND1, NPM1, KLHL23, VDAC2, BCL7C, CTSL, COX7A2, AFDN, FLNA, GJA1, TPI1, GOLM1, ANKRD37, FABP4, C19orf53, COX4I1, FARP1, STK4, FKBP11, TNRC6B, TSPAN12, ATP2C2, FGF7, CCL28, KRT7, CTSC, RHOC, CIRBP, BARX2, TMEM258, GUK1, KMT2A, DYNLL1, KRTCAP3, TALDO1, LGALS1, ZEB2, ACLY, CD37, EIF2S2, CANX, C12orf57, PSMB9, ARL6IP4, TSPAN6, CD151, CRYM, SLC25A5, RPL13A, VMP1, STAT3, PCOLCE2, SLC26A2, GOLGA4, PALLD, IER5L, RPL27A, NCALD, SLC31A1, RHEB, PKIG, FOSB, ITM2B, AP2M1, STATH, LEPR, CEACAM6, IFITM2, ADIPOR1, DNAJC1, BPIFB2, KIF5B, EIF3F, NDUFC1, HLA-C, ATP5F1B, EEF1B2, GNAS, FXYD3, MRPS21, COX6A1, HNRNPA2B1, UQCRC1, PGM5, CD79A, HSPA1A, PPDPF, SURF4, UBXN4, NR2F1, SLPI, QSOX1, RPL18, TSPAN13, ENTPD8, JUNB, LMAN2, MSN, CCL2, AIF1, AQP1, RPS28, CSRP1, MARCKSL1, PCBP2, CREB3L4, PPIA, NBEAL1, SNX6, RPN2, RCAN2, HNRNPA1, TAGLN, ZNF106, ITGB5, ITGB1BP1, RTN4, NDUFB4, PPFIBP1, PNRC1, RPS8, SNRPD2, PTMA, BOD1L1, GOLPH3, RPS3, TIMM13, H4C3, DNAJA1, TACSTD2, AGR3, ETNK1, B3GNT3, RBIS, MEF2C, ATRAID, SET, ELL2, FAM177B, SUCO, COX17, SMAD1, MAPRE2, JAK1, C1orf21, PPP1R16A, CHST9, RARRES2, RAMP3, ISG15, DDT, CYBRD1, PTPRB, RBBP8, CHPT1, IGFBP7, SARAF, UBL5, ANK3, ADH5, MEIS2, SOX9, GLRX, DSP, CCN1, UBE2D2, ATP5F1C, APP, VCAN, FXYD6, SPRY1, PTGES3, PPT1, MT1E, DCXR, APOD, COX8A, ACTN4, SPCS3, F13A1, ADIRF, NDUFA5, POLR1D, INTS6, ATP5MK, MRPL21, NDUFV3, MS4A6A, CLU, CSDE1, CLCN3, GCC2, SLIRP, SLC3A2, MEI1, MT-ND1, MYADM, RELN, SRSF5, MTA1, AQP5, IBTK, QKI, LMCD1, SOD2, PSMB1, JTB, PIP, SCD, RPS2, NR4A2, PAWR, LGALS3BP, UAP1, PODXL, WASF2, IFI44L, S100A6, CD14, PRSS23, RPS15, RPS21, FUT2, ISYNA1, TACC2, GALNT1, EID1, C12orf75, ILK, DPYSL3, PLEK, TXNDC11, CCDC85B, RPL39, H2AZ1, PDGFRB, SLC12A2, DDR1, RPL41, UBA2, ALDH1A1, HMG20B, DERL3, TGFBR3, RPS25, RTN3, SYNM, CLEC2B, HES4, KLF2, GPNMB, LAP3, KTN1, LAMA3, GUSB, ADAM15, EDN3, MANF, RACK1, BIRC3, MYCBP2, CHURC1, SNX5, FOXP1, EIF3L, SEC11C, RAMP2, RNF144B, PRSS8, SDC2, SH3BGRL3, SERPINB1, UNC93B1, AGFG2, FNDC3B, REEP5, ID4, COX7C, CAVIN2, RAI14, PGLS, HTRA1, TSC22D1, LITAF, RAB31, STXBP6, ZNF706, RAB1A, GALNT7, PDGFRA, CD248, HMGN3, BBLN, DPP7, PTP4A2, RGS1, SEC61G, SYNE2, RPL29, WDR1, C1QA, COX4I2, MMRN2, CST7, SRP9, TMEM87A, SORL1, GADD45B, CYB5R3, ACTN1, ANKRD12, TXNDC15, RPL34, PRELID1, TMEM14C, FST, KRTCAP2, HDDC2, AP1S2, ST13, CD52, RSL24D1, MT1X, GOLGA2, TXN, VPS28, SRSF11, ATF4, PRDX1, TCF4, EIF4G1, SEC11A, PJA2, MRPL20, CD63, IER3, PLAT, SSR1, NDUFB7, MIA3, METTL26, CTBP2, TUBB4B, SERPINF1, HEBP1, LYZ, SBF1, PPIG, CCDC15, GAPDH, RPS26, TMEM214, XBP1, CAV2, POLR2I, CLDN10, SCPEP1, ZNF91, NAA38, TPM3, PRNP, BST2, KMT2C, EEF2, NFIX, MPC1, PLAC9, REEP3, SLC30A7, H2AJ, SRP14, IGFBP5, EEF1A1, CEBPD, CD9, CALML5, SAR1B, ATP5IF1, SERINC2, C3, PNKD, PKHD1L1, NCOR2, ICAM3, RGS16, PTTG1IP, GGCT, COPA, SLAMF7, SELENOM, IRF1, MXRA8, PIM2, COL17A1, CLEC14A, NDUFA12, TPT1, YWHAH, BRK1, HSPG2, NRN1, PHLDA2, UBE2Q2, CYRIB, TMEM263, LRP1, AKAP9, TOMM20, PSMB5, AFF4, ACSL3, SEC16A, TNXB, PIM3, COX14, S100A13, CTSK, SCAF11, RAB2A, NEDD8, ANP32B, GZMA, LIMA1, IL6ST, EDEM3, MRTFB, FHL1, EVI2B, HMGB1, GTF2I, UBA52, ATP1B1, PEBP1, TRAPPC2L, MT-CYB, SSBP1, ATP1B3, VAMP8, BAG1, RPLP1, PHGDH, RER1, CFLAR, SEC13, PLSCR1, UBC, CEP85L, TM4SF1, C6orf62, ANKRD36C, VSIG4, TNFRSF18, CEBPB, HCST, GJC3, GNG11, ARL4A, PPP1CC, SAMHD1, ARFIP2, LAMP2, CD2AP, MOB1A, RPSA, AQP3, GNAQ, CKAP4, KDELR2, CHMP3, HEG1, MARCHF1, S100A4, GNB1, MAP3K13, COX6B1, YWHAZ, RPL7, DDX18, WIF1, DNAJC15, ERN2, LLGL2, EGFL7, SLC13A2, HLA-A, MFAP5, CCL5, NOVA1, SEC24D, MRPS6, NTRK2, EHD2, SQSTM1, ATP5MC1, RBM39, SRM, GIMAP4, LAMTOR2, PSMB6, TMA7, COL9A3, EFHD1, NOP53, ATRX, STING1, UCP2, LSP1, NASP, ARMCX3, STMN1, SSPN, DNAJB1, RTRAF, NDUFA6, LMAN1, TMEM59, CIB1, TYROBP, CLINT1, SNTB2, UXT, PDZK1IP1, LAPTM4A, OAZ1, ELOB, PAPSS2, FOXA1, CHCHD10, RPL28, HLA-DMB, ARGLU1, MRC2, CTNNA1, NSA2, SLC25A3, COX7A1, OXR1, TM9SF3, DNAJB6, GALNT6, RPS27L, TMSB10, ANGPTL1, MS4A7, POLR2L, SRSF3, TMED2, BTF3, PTGIS, ATP2B1, ASAH1, ITPRID2, DNAJB9, MCRIP2, ZC3H14, RPL32, ANXA3, PDLIM5, NDRG2, DDX24, SLC1A5, SPAG4, SBDS, HLA-DQA1, HYAL2, HSPA9, S100A16, DBI, GPRC5C, FUS, SRRM1, HTRA3, CSRP2, DCN, LPO, TM9SF2, MRPL33, CLDN5, TTC3, PCBP1, DYNC1I2, LCP1, BGN, HSPA8, LTBP3, TM7SF2, SDF2L1, KLF4, ARHGDIB, NOSTRIN, TCN1, HLA-DRA, H3-3B, DAD1, ARL6IP1, NDUFA1, RAC1, PDK1, ADD3, ITGA8, CYSTM1, RPLP0, VEGFB, SERTAD1, NDUFB3, ITGB1, SPARC, SLC5A1, PGRMC1, ERP29, CYCS, BORCS7, GTF2A2, PPP1R14A, TMEM167A, CDH5, OSR1, TMEM123, DMAC1, NFKBIA, TMED3, RPL10A, NR3C1, EFHD2, SLC38A10, SOX2, FXYD1, CNN3, EIF3A, MORF4L1, CELF2, LIMS1, HLA-E, ERBB3, NUDT8, SAA1, FBXW5, CLSTN1, MUC7, TGFBI, LUM, PARD6G, MKNK2, GGT5, TSHZ2, PDIA4, SUMO2, YIPF6, ERLEC1, RPL37A, SCP2, APLP2, GLIPR1, CD2, C11orf24, PTPRC, BEX3, CAPN2, MCUR1, EBPL, PITX1, SCARA5, DSG2, LRRC26, COPG1, FOXC1, ADD1, AKAP12, CLIC1, HIF1A, RABAC1, ENG, COPB1, GLUL, DYNC1H1, RSBN1L, ETV1, TNFSF10, PTMS, WIPI1, LAPTM5, PDLIM1, KRT10, PPM1K, FKBP2, DNAJC3, EAF2, PPIB, RAB11FIP1, HIPK2, CD8A, ATP6V1F, CPVL, FSCN1, FCGR2B, PCYOX1, CYB5A, PTPRF, SVIL, FBXO2, SYAP1, COMTD1, SRSF7, PACS1, PDXK, MYLK, LFNG, RNF13, CAPG, CALR, CD83, CCDC80, S100A14, CYBA, CD36, IVNS1ABP, HSP90AB1, MT-ATP8, CD74, ARHGEF28, FOLR1, CREB3, LCN2, FRZB, ACTR3, RPL23, CCDC167, CLMB, SSR3, CLTA, CAPZA2, TSPO, NNMT, OGFRL1, SFRP1, PYCR1, TCIM, RAB27B, PRXL2A, CD46, LAMP1, RPS9, MANSC1, CNPY3, CLPTM1L, ABCA8, H3-3A, CHRDL1, RNASEH2C, ACTB, CRISP3, CD3G, MPST, ZKSCAN1, BMPR2, RPS29, KRT8, MYL12B, FILIP1L, RPL26, GIMAP6, RAB4A, COL6A3, PFN1, UQCRB, LAMB3, RPS6, RPL22L1, EMP3, NFE2L2, NUPR1, NME3, IRAG1, CAPNS1, ARHGAP5, BCAS1, COXFA4, LRRFIP1, VIM, GNG5, POU2AF1, ASPH, CTSB, NIBAN1, KRT19, RBX1, DAB2, UGP2, FAM107B, TMEM181, CRIP1, CKB, PDLIM2, TLE5, ATP5F1E, NAGLU, TENT5C, IGFBP2, GLRX5, CD68, ESD, GSTO1, TXNDC17, CTSS, FOS, RPS4X, MARCHF6, VWF, TECR, TUBA1C, RPL18A, FAM3B, RPS19, FAM177A1, PLSCR4, EFEMP1, PPP1R12B, NPC2, PKP4, MGLL, CGNL1, POLR2H, COL6A2, MT-CO1, NDUFS6, ENO1, VCP, ECHS1, TAMALIN, RPS11, EMB, FDCSP, OSTC, KRT23, TFPI, ALDOA, CAVIN1, ITGB4, ITGA7, HNRNPD, ECRG4, FLT1, SELENOS, TACC1, ZBTB20, CAVIN3, MRPL54, MTURN, CMPK1, NBL1, PRDX6, CTSD, ALCAM, RSRP1, SPATS2L, NDUFA3, PLXNB2, YWHAE, MYDGF, APOBEC3G, JUND, FCRL5, TMPRSS11E, SLC9D1, GPSM3, CCDC107, MYL6, TOX3, AP2S1, RPL19, TNFRSF1A, IDI1, TFCP2L1, NPDC1, MMRN1, LDHB, OAZ2, FAM3D, HSPB1, NENF, DUSP6, ROCK1, CDC42, DNAJC10, TGFB1I1, AP3S1, LTBP4, PMP22, YIPF2, SNX2, SYTL1, CXCL17, SLFN5, IQGAP2, PITPNA, UBXN1, PLN, SCGB2A1, LILRB5, RPS20, ARID4B, CD3D, JCHAIN, LIMS2, PLPP1, GFUS, COL1A2, CRELD2, MAL2, ABI3BP, HSPA5, MRPL41, ALG5, TMEM208, GZMH, TOB1, TSC22D3, SEL1L, CXCR4, PTRHD1, ATP5ME, KRT5, ANXA2, TGFB1, MRFAP1, ALDH2, HLA-DPB1, TXNL4A, RDX, TMSB4X, KRT17, HNMT, AOPEP, TPM1, COL1A1, GRN, CASQ2, PHPT1, NDUFS8, SEC22B, MACF1, RPL8, NUAK1, VPS35, NDUFA11, ADAM9, MIF, TRAM1, GIMAP7, RAB34, PTPRE, OST4, NEXN, TRPS1, ACTA2, CD93, AURKAIP1, SLC40A1, STK39, ARPC1B, SOD3, SHROOM3, SELENOW, CCL21, MAP1B, MX1, ENSA, EIF3G, MGST2, SAP18, RPL30, ICA1, ATP2A3, LRRC59, ATP2A2, MYL9, NDUFV2, METRN, DMBT1, ALKBH7, BACE2, THY1, CCDC47, TMEM219, FOLR2, KLF6, PRDX5, RERGL, COA3, TXNIP, NR2F2, TNFRSF19, HCFC1R1, NRGN, ISLR, HLA-F, RPL9, C6orf58, CXCL12, CDC37, CKLF, TCEAL4, RASD1, NKX3-1, EDNRA, ETS2, TMED9, SEC61B, TOM1L1, HLA-DRB5, CLTB, DDAH2, MAGED1, YBX3, YIF1A, MT-CO2, TF, RPL11, WFDC2, ZFP36L2, ARHGAP29, GPX4, MAFB, CALM1, ARPC5, ANXA11, ID1, HNRNPU, LMOD1, IGSF6, TIMP3, PPP1R2, PLAAT3, GDI2, TAX1BP1, HNRNPK, NUCB1, GSTM3, VAMP2, S100A10, PPP1CB, SLCO2B1, CP, SDC1, UQCRQ, ARLN, PLAAT4, ARF4, LPP, LRPAP1, MGST3, DPYSL2, ITM2C, KLK12, IFNGR1, TPR, ZCRB1, SCARB2, LYPLA1, VPS36, SH3RF1, SNCG, NDUFB8, SPINT2, CDKN1C, DHRS7, PLEKHJ1, HID1, SLC44A4, CYBB, GOLM2, SKP1, LMO2, FCER1G, NHERF2, ERH, LAMB2, RAB11A, LDHA, ACP1, RPL31, CXCL14, APOE, RPS23, CRIM1, SAT1, TCEAL8, PROM1, RBM3, SORBS2, ATP6V1G1, MS4A4A, CD320, HLA-B, EIF4G2, KPNB1, SEC61A1, CD69, TUFM, MTDH, DLK1, RPL23A, FUT6, TESC, CYYR1, ANKRD28, COL15A1, MRPS26, MSLN, SEC62, ACTR2, TMEM178A, TBX2, RPL27, UQCR10, COX5B, PPP1CA, PFDN5, SOX4, CMTM6, ACAP1, SMAP1, PDLIM3, NDUFB11, RAB13, FAM110D, TMED7, HES1, RPL5, PCOLCE, ARL1, ARPC3, JAM2, ETFB, GNPNAT1, TPD52L1, NFIB, MSRB3, PLEC, SMCO4, MED10, ARID5B, ICAM2, GNAI2, MAT2A, KANK2, HLA-DQA2, PDE1A, IFT20, PRCP, MT-ATP6, CLDN3, SDCBP, RAB32, RPL36AL, NDUFB9, TSPAN1, SMIM26, SLC25A37, TENT5A, DIPK2B, PRDX2, CFD, ITGB2, SPDEF, NPTN, TFF1, BNIP3, MT2A, CALCRL, CALD1, CAST, RHOB, LIFR, RNH1, ACTR3B, DYNC1LI2, CALU, CSTA, PSMB8, SFRP2, CCNI, C1QC, SMDT1, ADRA2A, TIMP2, ARFGEF3, TJP1, FAM114A1, SMARCC1, IL2RG, N4BP2L2, VSIG2, CMTM8, ELF3, ELK3, SEPTIN7, FAM3C, JUN, PDE5A, RPL13, BRI3, MT-ND5, FABP5, PRDX4, FSTL1, MRPS34, ARF1, GOLGA3, NAP1L1, PARK7, FHL2, NDUFA2, HMGN1, NUCKS1, SAT2, PCP4, LYVE1, MPHOSPH8, NDUFB10, MIPEP, ITPR1, RPS18, SOCS3, DUSP4, EIF2AK1, FCGRT, TINAGL1, DUT, CCND1, PYCARD, CD53, PTP4A3, MORF4L2, CCND2, MALL, PROX1, RPL35A, ZNHIT1, TMEM238, SLC31A2, FKBP1A, EMP2, SPON2, TC2N, PARM1, SMIM14, TMEM176B, SRA1, KDELR1, RPL37, TPPP3, GAS6, NDUFAB1, CLEC10A, ARRB2, MCFD2, CDC42EP5, HOOK2, FN1, MRPL14, ERGIC1, C1QB, MCAM
Column: mmc2.xlsx-DEGs_curated_clusters_-_Fig_4B-Supplementary_table_3_Top_marker_genes_of_each_cluster_shown_in_Figure_4B
Caption: DEGs and cell-specific signature genes according to published data (Figures S3C and S3D and **Table S3**)  Table S3. Clusters identified in Figure S3A, related to Figure S3A

Paper: PMC8718990
